Source: Rummagene, which extracts columns of genes from supplementary tables. Genes are given as human symbols even where the study used another organism, and not in the table's order.

Genes (122): ABHD11 ACYP1 AFG3L2 AHCY AK1 ATAD3A ATP5F1C ATP5MC1 ATP5MC3 ATP5MJ ATP5PO AURKA B4GALT5 BAMBI BCL7A CCDC93 CCNE1 CDK5R1 CDR2L CEP70 CHCHD3 CHCHD7 CIAPIN1 CISD1 CMC2 COQ3 COQ9 COX5A COX6B1 COX7B CPT1A CPTP CS CTSL CYCS CYP27B1 DEFB1 DHDDS DLAT DLG3 DNMT1 DNMT3A DRAM1 EIF3K ELOVL6 FASTKD1 FASTKD4 FH GAS2L1 GJB5 GNE GPR37 GRPEL1 GTPBP8 HACL2 HCCS HR HSPA9 HSPE1 IDH3A IMMT IMPA1 ISOC2 KCNG1 KCNN4 LPIN1 MAT1A MAT2A MB MDH1 MMUT MPC1 MPHOSPH9 MRPL2 MRPL35 MRS2 NDUFA6 NDUFA8 NDUFA9 NDUFAF4 NDUFS1 NDUFS3 NOP16 NRTN OPA1 PDHA1 PDSS1 PHB1 PLA2G12A POP1 PPIF RAB3A RAB5IF RBM38 SAMM50 SDHA SIRT5 SLC25A5 SMC2 SOD2 SPP1 STARD7 STEAP3 SUCLG1 SULT2B1 SUPV3L1 SYNGR3 TACO1 TBC1D31 TET2 TET3 TIMM17A TIMM44 TIMM8A TMEM223 UCKL1 UQCRB UQCRFS1 VDAC3 VPS9D1 XPO4 ZNF165
Column: 41388_2020_1438_MOESM2_ESM.xlsx-Table_S1-Supplementary_Table_1_A_gene_signature_reflective_of_ERRα_activity_used_to_discriminate_BC_patients_with_low_versus_high_ERRα_activity
Caption: with the expression of DNA methylation regulators. For this, we utilized a previously established **1**  Supplementary Tables

Paper: PMC7544553
